Source: Rummagene, which extracts columns of genes from supplementary tables. Genes are given as human symbols even where the study used another organism, and not in the table's order.

Genes (9): CXCL11, GBP2, MX2, CXCL10, GBP1, IFNAR1, TLR5, OAS2, CXCL9
Column: 13568_2024_Article_1717.nxml-Table_1-Name

Paper: PMC11098997
